Paper: PMC10590818
Source: Rummagene, which extracts columns of genes from supplementary tables. Genes are given as human symbols even where the study used another organism, and not in the table's order.

Column: mmc2.xlsx-Sheet1-Unnamed_1
Caption: keyword, we collected 1215 disease target genes related to epilepsy from the DisGeNET database (**Table S2**)  Table S2. Epileptic target genes in the DisGeNET database, related to Figure 3A
Genes (1140): A1BG ABAT ABCA1 ABCA2 ABCB1 ABCB6 ABCC1 ABCC2 ABCC5 ABCC9 ABCD1 ABCG1 ABCG2 ABCG4 ABHD6 ABR ACADS ACE ACHE ACKR4 ACMSD ACP1 ACR ACSM3 ACTB ACTG1 ADA ADAM10 ADAM22 ADAM23 ADARB1 ADCYAP1 ADGRG1 ADGRV1 ADIPOQ ADK ADORA1 ADORA2A ADRA1D ADRA2A ADRA2B AFF2 AFM AGER AGMO AGTR1 AGTR2 AIFM1 AKR1C3 AKT1 AKT3 ALB ALDH5A1 ALDH6A1 ALDH7A1 ALG13 ALG6 ALOX15 ALPL AMPD2 AMT ANK2 ANKH ANKRD11 ANXA1 AP2M1 AP3D1 AP3M2 APBA2 APEX2 APLP1 APOBEC1 APOE APP APRT AQP1 AQP4 AQP6 AR ARFGEF1 ARFGEF2 ARHGEF15 ARHGEF2 ARHGEF9 ARID1B ARPC2 ARSA ARSD ARX ASAH1 ASCL1 ASIC2 ASTN1 ASXL3 ATF3 ATL1 ATM ATP1A2 ATP1A3 ATP6AP2 ATP6V0A2 ATP6V1A ATP6V1B2 ATP7A ATRX AUTS2 AZGP1 BACE1 BAD BAG6 BBS1 BBS4 BCHE BCKDK BCL11A BCL2 BCL2L2 BCL9 BCO2 BCS1L BDKRB1 BDKRB2 BDNF BECN1 BEST1 BHLHE22 BMP4 BNIP3 BRAF BRAT1 BRD2 BRD4 BSN C12orf57 C1QA C9orf72 CACHD1 CACNA1A CACNA1B CACNA1C CACNA1D CACNA1E CACNA1G CACNA1H CACNA1S CACNA2D1 CACNA2D2 CACNB4 CACNG2 CADPS2 CALB1 CALB2 CALCA CALHM1 CAMK2D CAMK4 CAMKK2 CAMSAP2 CAP1 CAPN1 CAPN5 CAPRIN1 CASP3 CASP8 CASP9 CAT CCDC6 CCL2 CCM2 CCN3 CCR2 CD34 CD36 CD38 CD68 CDH1 CDK1 CDK5 CDKL5 CDX2 CDYL CELF4 CEP128 CERT1 CFLAR CFP CHD2 CHD7 CHDH CHI3L1 CHL1 CHMP1B CHRFAM7A CHRM1 CHRM2 CHRM3 CHRNA2 CHRNA4 CHRNA7 CHRNB2 CIC CISH CLC CLCN1 CLCN2 CLCN4 CLCN7 CLN8 CLOCK CLTC CLU CMA1 CNKSR1 CNKSR2 CNN3 CNNM2 CNP CNR1 CNR2 CNTN2 CNTN6 CNTNAP2 CNTNAP4 COL18A1 COL1A1 COL2A1 COL4A1 COL4A5 COMT COQ8A COTL1 COX8A CP CPA1 CPA6 CPLX1 CPT1A CRAMP1 CREB1 CREBBP CREBZF CRIP1 CRIP2 CRISP2 CRP CRTC1 CSF1R CSF2 CSNK1E CSNK2B CSTB CTNNB1 CTNND2 CTSD CUL4B CUX1 CUX2 CX3CR1 CXCL1 CXCR2 CYBB CYFIP1 CYP19A1 CYP1A1 CYP1A2 CYP2B6 CYP2C18 CYP2C19 CYP2C9 CYP2D6 CYP3A4 CYP3A5 DAG1 DAP DAPK1 DBH DCAF13 DCX DDIT3 DDX3X DEAF1 DECR1 DEGS1 DEPDC5 DESI1 DGKE DHCR24 DHRS9 DIAPH1 DLG3 DLG4 DLX1 DLX2 DMBX1 DMD DNAH8 DNAJC6 DNM1 DNM1L DNMT3A DPM2 DPP4 DPYSL2 DPYSL3 DRD2 DRD4 DSCAM DUOX1 DUOX2 DXO DYRK1A EARS2 ECM1 EEF1A2 EEF2 EEF2K EFHC1 EFNB3 EGFR EGR1 EGR3 EHMT2 EIF2A EIF2S3 ELAVL2 ELFN1 ELMO1 ELN ELP4 EMC1 ENO2 EPHA3 EPHB1 EPHB2 EPHX1 EPM2A EPO EPRS1 ERBB4 ERMARD ERN1 ESR1 ESR2 EXOSC3 EXT1 F2 F2R F9 FABP7 FAM20C FARS2 FASTK FBLIM1 FFAR1 FGF12 FGF13 FGFR1 FGFR3 FIG4 FLNA FMR1 FN1 FOLR1 FOS FOSB FOSL2 FOXD3 FOXG1 FOXO4 FOXP1 FOXP2 FOXRED1 FRRS1L FST FTO FTSJ1 FYN GAB2 GABARAP GABBR1 GABPA GABRA1 GABRA2 GABRA3 GABRA4 GABRA5 GABRA6 GABRB2 GABRB3 GABRD GABRG2 GABRR2 GAD1 GAD2 GAL GALR1 GAP43 GAPDH GC GCG GDNF GEMIN2 GFAP GFER GHRH GJA1 GJB2 GJD2 GLI3 GLO1 GLP1R GLRA1 GLRA2 GLRA3 GLRB GLUD1 GLUD2 GLUL GNAO1 GNAQ GNB5 GOPC GORASP1 GPHN GPX1 GREM1 GRIA1 GRIA2 GRIA3 GRIA4 GRIK1 GRIK2 GRIK4 GRIN1 GRIN2A GRIN2B GRIN2C GRIN2D GRIN3B GRK5 GRM1 GRM2 GRM3 GRM4 GRM5 GRM7 GRM8 GSK3B GSTM1 GSTM2 GSTT1 GTF2A1L HACD1 HAX1 HCAR1 HCLS1 HCN1 HCN2 HCN4 HCRT HDAC2 HDAC4 HDAC9 HECW2 HES1 HIF1A HIP1 HK1 HLA-A HLA-B HMGB1 HNF4A HNRNPU HOMER1 HPGDS HSP90AA1 HSP90AB1 HSPA4 HSPB1 HSPB2 HSPB3 HSPB6 HSPBAP1 HSPG2 HTR1A HTR2A ICAM1 IDH1 IDH2 IDO1 IDS IER3IP1 IFNG IGF1 IGFALS IL10 IL13 IL17A IL1A IL1B IL1RN IL2 IL2RB IL4 IL6 ILK INO80 INS INSR IQCM IQSEC2 IRF2BPL ISYNA1 ITGA5 JAG1 JRK JUN JUNB JUND KANSL1 KCNA1 KCNA2 KCNAB1 KCNAB2 KCNB1 KCNC1 KCND2 KCND3 KCNH1 KCNH2 KCNH5 KCNH7 KCNIP3 KCNJ10 KCNJ11 KCNJ6 KCNK10 KCNK2 KCNK3 KCNK5 KCNK9 KCNMA1 KCNQ1 KCNQ2 KCNQ3 KCNQ4 KCNQ5 KCNT1 KCNT2 KCNV2 KCTD7 KDM1A KDM5C KEAP1 KHSRP KIF22 KIF4A KIF5A KIF5C KL KLHL1 KLK8 KMT2A KMT2D KMT2E KNG1 KRAS KRIT1 KRT10 KRT5 L2HGDH LAIR1 LAMB1 LAMC2 LAMC3 LAT LEP LEPR LEPROT LETM1 LGI1 LGI2 LGI4 LGSN LIAS LIFR LMAN2L LMNA LNPEP LPA LPL LRFN4 LRP2 LTBP3 MAGEE1 MAGI2 MAP6 MAPK1 MAPK10 MAPK8 MAPK8IP3 MAPT MARCHF1 MARCHF6 MARS1 MAST4 MATN4 MBD5 MCAT MCF2L MCTS1 MDM4 ME2 MECP2 MED1 MEF2A MEF2C MFAP1 MGAT1 MICA MICAL1 MIF MLLT3 MMP2 MMP3 MMP9 MOG MOK MPLKIP MPO MSC MSH3 MST1 MT-CO1 MT-CO2 MT-CO3 MT-CYB MT-ND6 MTHFD1 MTHFR MTOR MTR MTRR MUSK MVP MYD88 NANS NAPA NAPB NARS2 NDRG4 NDUFA13 NEDD4L NEFL NES NEUROD1 NEXMIF NF2 NFE2L2 NFKB1 NGF NGFR NHERF2 NHLRC1 NHS NIPA1 NIPA2 NKX2-1 NKX6-2 NLGN2 NLRP3 NNMT NONO NOS3 NPAS4 NPFF NPRL2 NPRL3 NPTN NPY NPY2R NR1H2 NR1I2 NR3C1 NR4A2 NRAS NRG1 NRP2 NRXN1 NRXN3 NSD1 NSF NT5E NTF3 NTNG1 NTNG2 NTRK1 NTRK2 NUFIP2 NUP98 NUS1 ODC1 OGA OLFML3 OPHN1 OPN1MW OPN1MW2 OPN1MW3 OPRD1 OPRK1 OPRL1 OPRM1 OR2AG1 OTUD6B OTX1 P2RX2 P2RX4 P2RX7 P2RY12 P4HB PACS1 PACS2 PAFAH1B1 PAK3 PAM PANX1 PANX2 PARK7 PARP1 PARS2 PAX3 PAX6 PCDH10 PCDH12 PCDH19 PCDH7 PCDHB4 PCMT1 PCP4 PDGFB PDHA1 PDLIM7 PDP1 PDPK1 PDXP PDYN PEX5 PHEX PHF6 PHGDH PHLDA1 PHOX2A PHOX2B PICK1 PIGA PIGH PIGM PIGN PIGQ PIGT PIGW PIK3CA PIK3CB PIK3CD PIK3CG PIK3R4 PITX2 PLA2G1B PLA2G4A PLA2G6 PLAT PLAU PLCB1 PLCG1 PLK3 PLN PLP1 PLPBP PLXNA1 PMPCA PNPLA6 PNPO POGZ POLG POMC POU2F1 PPARA PPARG PPIA PPIG PPP1CB PPP3CA PQBP1 PRDX5 PRICKLE1 PRICKLE2 PRKCA PRKCB PRKCD PRKG2 PRL PRM3 PRNP PRODH PROS1 PRRT2 PRSS55 PSEN1 PSIP1 PTCH1 PTEN PTGES PTGS1 PTGS2 PTH PTHLH PTK2B PTOV1 PTPA PTPN23 PTPN4 PTPRD PUM2 PURA PVALB QARS1 RAB39B RACK1 RAI1 RALBP1 RAN RAPGEF2 RARRES2 RARS2 RASGRF1 RBFOX1 RBFOX2 RBFOX3 RBPJ RECK RELA RELN REM1 REN REST RET RGMA RGS4 RHOBTB2 RHOT1 RMDN1 RMDN2 RMDN3 RNASE12 RNASET2 RORA RORB RPL10 RPS19 RPS27A RTCA RUNX2 RYR2 S100A10 S100B SAMD12 SATB2 SC5D SCAF11 SCARB2 SCN1A SCN1B SCN2A SCN2B SCN3A SCN3B SCN4A SCN5A SCN7A SCN8A SCN9A SCNN1D SEC24D SELENOW SEMA7A SERPINB6 SETD1A SETD1B SETD2 SEZ6 SGCE SGK1 SGSM3 SH3GL2 SHANK3 SHBG SHC2 SHMT1 SHROOM4 SIGLEC7 SIK1 SIRT1 SIRT3 SLA2 SLC12A1 SLC12A2 SLC12A3 SLC12A5 SLC12A6 SLC13A5 SLC16A1 SLC16A7 SLC17A6 SLC17A7 SLC18A2 SLC18A3 SLC1A1 SLC1A2 SLC1A3 SLC20A2 SLC22A1 SLC25A21 SLC25A22 SLC27A4 SLC28A1 SLC2A1 SLC2A4RG SLC32A1 SLC33A1 SLC35A2 SLC35A3 SLC35F1 SLC35G1 SLC44A3 SLC45A1 SLC4A10 SLC4A3 SLC52A2 SLC5A2 SLC5A6 SLC6A1 SLC6A11 SLC6A12 SLC6A13 SLC6A3 SLC6A4 SLC6A8 SLC6A9 SLC7A11 SLC7A3 SLC7A5 SLC8A1 SLC8A3 SLC9A1 SLC9A9 SLCO1A2 SLCO2B1 SMC1A SMG6 SMOX SMS SMUG1 SNAP25 SNCA SND1 SNX25 SOD1 SOD2 SORBS1 SORCS2 SOS1 SOX11 SOX2 SP1 SPARCL1 SPAST SPDEF SPG11 SPTAN1 SPZ1 SRCIN1 SRF SRI SRPX2 SST SSTR1 ST3GAL3 ST8SIA2 STAMBP STARD7 STAT3 STON1 STON1-GTF2A1L STRADA STX1A STX1B STXBP1 SUCLA2 SUCO SV2A SV2B SV2C SYBU SYCE1L SYN1 SYN2 SYNGAP1 SYNJ1 SYNM SYNPO SYP SYT1 SYT2 SZT2 TAC1 TACR1 TANC2 TAP1 TARP TARS2 TAS2R38 TAT TBC1D24 TBC1D9 TBCK TBL1XR1 TCF3 TCF4 TCOF1 TERT TESC TFCP2 TFPI TGFB1 TGIF1 TGM6 TH THBS1 TIGAR TIMM50 TK2 TLE4 TLE5 TLR3 TLR4 TLR7 TMCO1 TMEM25 TMTC3 TMX1 TNF TNFRSF13C TNFRSF1B TNFSF11 TNFSF13B TNFSF14 TNK2 TOMM40 TOP3B TP53 TP73 TPO TPP1 TRAF1 TRAPPC10 TREM2 TRH TRIB3 TRIO TRMT10A TRPC5 TRPM2 TRPM3 TRPM6 TRPM8 TRPV1 TRPV4 TSC1 TSC2 TSEN15 TSHR TSPAN31 TSPEAR TSPO TUBA1A TUBA1B TUBA3E TUBB2A TUBB3 TUBG1 TWNK TXNRD1 UBC UBE3A UBE4A UBQLN1 UBTF UCHL1 UCP2 UGT1A3 UGT1A4 UGT1A6 UGT1A9 UGT2B15 UGT2B7 UGT8 UQCC2 UROD VAMP2 VARS1 VARS2 VCAM1 VCP VDAC1 VDAC2 VDR VEGFA VIM VIP VRK2 WAS WASL WDR37 WDR45 WDR73 WNK1 WNK3 WWOX YWHAG ZACN ZDHHC24 ZDHHC8 ZDHHC9 ZEB2 ZFHX3 ZFYVE26 ZFYVE9 ZNF804A ZSCAN25 ZWINT
